Paper: PMC10118108
Source: Rummagene, which extracts columns of genes from supplementary tables. Genes are given as human symbols even where the study used another organism, and not in the table's order.

Column: pone.0284386.s001.xlsx-Sheet1-Gene
Caption: predicted phenotypes by Abomics’ in-house interpretation software. The allelic phenotypes are represented in the **S1 Table**  Allelic phenotypes of the raw genetic data.(XLSX)  Click here for additional data file
Genes (13): BCHE, CYP1A2, CYP2C19, CYP2C9, CYP2D6, CYP3A5, F2, F5, IFNL3, SLCO1B1, TPMT, UGT1A1, VKORC1
